Paper: PMC3428309
Source: Rummagene, which extracts columns of genes from supplementary tables. Genes are given as human symbols even where the study used another organism, and not in the table's order.

Column: pone.0043243.s006.xls-Sheet1-Gene_Symbol
Caption: List of targets of miR-29a obtained from consensus target prediction. (XLS)  Click here for additional data file
Genes (338): MAFB, ELMO2, TRIB2, RFX7, TFAP2C, DICER1, NKRF, SLC71A2, GPR37, ZNF282, RTL6, COL11A1, DNAJB11, ARF5, YBX3, SGK1, CLDN1, PPARGC1A, ARVCF, RMND5A, NEXMIF, IREB2, RAPGEFL1, SPARC, FERMT2, PPIC, PAIP2, LGI2, XKR6, PCDHAC2, PCDHA7, ERP44, PHC1, SNX24, GNG12, PCDHA3, KLHDC3, MFAP2, TMEM127, ZHX3, COL6A3, TMEM86A, TTYH2, PER1, NAV2, PPP1R15B, COMMD2, SCML1, TNFAIP1, NFAT5, NDST1, TRAFD1, HEPACAM, NAV1, CDC42, FSTL1, COL4A1, SPTAN1, HMGCS1, SMTNL2, DOLPP1, BTG2, C1QTNF6, DBT, ATRN, ZNF346, PCGF3, CHSY1, ELOVL4, COL5A1, SCAMP5, PEX5, WDFY1, DGKD, PCDHA13, POGLUT2, CHIC2, AKAP13, KLF12, NAP1L3, OXTR, KMT5B, KDM5B, DENND6A, SMARCC1, ZFP36L1, DNMT3A, HDAC4, SPAST, OSBP, KCNIP2, KIRREL1, ADAMTS18, SLC1A2, CALM1, CRISPLD1, GPAM, SH3BP5L, NID2, PCDHA12, COL4A3, PCDHA1, LSM11, KIF26B, RNF138, ANKRD13C, MORF4L1, TMEM183A, CCNYL1, HPCAL4, BAIAP2, TMEM65, TRAF4, SVIL, KDM2A, ISL1, ARRDC3, SIDT1, DAG1, CTDSPL2, PRKAB2, HMCN1, COL3A1, DNM3, NCKAP5, SH3PXD2A, PCDHA8, SLC16A1, CCNT2, ATP2B1, RND1, DAB2IP, SHROOM2, ZBTB47, KLHL25, NASP, CNR1, CAMK1D, SPTLC2, PI15, SIKE1, FEM1B, CDK6, COL4A4, PPP2CB, COL4A5, FAM13B, INSIG1, TIMCC, TUBB2A, GPCPD1, SENP1, RLF, PSME4, SESTD1, ENHO, SLC16A7, PCDHA2, KIF3B, ARRDC4, SMPD3, PTEN, PCDHA5, BMF, PRELP, PLEKHA1, PPP2CA, KCTD5, PPM1E, HYCC2, ATXN1, KBTBD8, COL16A1, PCDHA6, CEMIP, TGFB3, KLF4, HECW1, AMER1, MED12L, SNX4, GAB1, MYBL2, HBP1, CCDC117, TNFRSF1A, EPHB3, CAV2, DGKH, BCL11A, MYCN, STX1A, DCX, TMEM169, CALM3, BACE1, HMGCR, ELF2, ERLIN2, SLC39A9, SYNE1, CMPK1, USP37, GLIS2, CCSER2, RAB30, CPNE8, MFAP3, TRIM63, KCTD3, KMT5C, TMEM255A, COL22A1, AKT3, ZFP91, SH3GLB1, HMGN3, PPP4R3B, PLP1, COL7A1, NFIA, ZDHHC5, PARG, PITPNM2, RAB6B, BLMH, AGO1, MEX3B, KY, PPP1R13B, EML4, RAP1GDS1, BRWD3, DIO2, COL2A1, PDGFRB, DCP2, ATP1B1, USP34, GARRE1, WDR26, MCL1, PAN2, MBLAC2, SHPRH, SPRY1, NAA40, SS18L1, JOSD1, ZBTB5, ANKRD49, ARPP19, BACH2, PCDHA4, SLC16A14, DYNLT1, COL19A1, CAMK2G, COL5A3, COL9A1, LPL, PPM1D, PRICKLE2, LEP, ZNF512B, ANKRD13B, VASH2, CSRNP2, TRIM37, HAS3, MLF1, MMP2, TFEB, ABHD4, NCOA3, LAMC1, SOX12, PRKRA, PMP22, ENTPD7, PDHX, RAB6A, CPEB3, PCDHAC1, KCTD15, COL4A2, CCND2, COL5A2, FBN1, DNMT3B, HBEGF, EPHA3, CALM2, SPTY2D1, BRD4, ADAM19, RNF19A, NAV3, TLCD3B, PPP1R3D, FRAS1, SLC30A3, FOXJ2, COL1A2, AGPAT4, TDG, AHR, ZNF641, TUBB2B, OXR1, LYSMD1, RYBP, RAB15, RALA, MTMR4, MLLT11, IFI30, PITPNA, STAG2, PTP4A1, INO80D, KIFC2, PDIK1L, TET1, CAPN7, ZNF362, PPARD, HIF3A, ADAMTS6, PLXNA1, ADAMTS9, TP53INP1, COL1A1, SP1, VEGFA, LUZP1, COL15A1, PCDHA10

Column: pone.0043243.s005.xls-Sheet1-Gene_Symbol
Caption: prediction approach led to 213 targets for miR-34a and 350 targets for miR-29a respectively (**Table S3**)  List of targets of miR-34a obtained from consensus target prediction. (XLS)  Click here for additional data file
Genes (203): CAMTA1, NAV3, CPEB2, ZNF281, JADE2, AGO4, PKIA, CAPN6, CACNB1, NRXN2, MGAT5B, TMCC3, SOCS4, DPYSL4, BNC2, PLOD1, DDX17, MAP1A, CELF3, TMEM255A, AP2S1, AFF4, AKAP6, ESRRA, STC1, COL12A1, EPHA4, NDST1, FOXJ2, ZNF207, B4GALT2, ZNF282, SLC4A7, MCFD2, ASIC2, DLL1, DCX, FBXO30, RRAS, KIAA1217, UBP1, ANK2, CNOT6, SLC2A4RG, POFUT1, FAM167A, PPP2R5A, UHRF2, ABTB3, MAP2K3, ACBD3, RNF41, SVOP, NAV1, TGIF2, TMEM200B, NOTCH1, E2F3, MPP2, NAA50, ZFHX4, ARHGAP26, RIC8B, DPP3, PDGFRA, PPP1R16B, MGAT4A, SIDT1, ZMYM4, STK35, ZNF644, TBL1XR1, CALCR, ZDHHC17, PEA15, GPR85, TMEM109, SLC44A2, RTF1, ANK3, PLCB1, GALNT7, SATB2, DGKZ, PLCG1, LOXL3, PKP4, SLCO3A1, SYT4, GRK6, CELF6, RIMS4, CDC25A, AXL, PGM1, CD47, ZCCHC17, PURB, ZER1, MTMR4, RNF44, NRIP3, MEX3C, GRM7, SLC2A13, SGSM2, CCND1, USP31, AHCYL2, NAP1L5, SATB1, FAM76A, NFE2L1, PIP5K1A, NCEH1, NECTIN1, DAAM1, RARG, ACSL1, OTX1, XYLT1, SEMA4F, TOB2, RIMS3, LIMD2, OSGIN2, JAG1, ACSL4, MLLT3, SERPINE1, VAMP2, EFNB3, FOXG1, RAB11FIP4, LGR4, SAR1A, SEMA4C, PACS1, BCL11B, GREM2, TAF5, FUT8, NUMBL, VCL, FBXO10, RAB43, SIRT1, ELMOD1, FGD6, FMNL2, ZNF512, STAC2, LEF1, SOX4, FOXP1, EEF2K, ARID4B, CNTNAP2, LYST, MECP2, MAP2K1, AMER1, EVI5L, ITCH, KLF12, SLC25A27, SNX15, CSF1R, NOTCH2, PPP2R3A, ARID4A, RNF4, CDK6, MAPT, CAMSAP1, VAT1, TMEM184B, TTC19, MET, CACNB3, CNTN2, LRRC55, JMJD1C, PNOC, PIP4P2, MSL2, CTNND2, CPEB3, SYT1, GPR158, POGZ, HCN3, CNTNAP1, ALDOA, TCF12, CORO1C, F2RL2, INHBB, ZDHHC23, BAZ2A, BCL2, COPS7B, SGPP1
